Paper: PMC9631799
Source: Rummagene, which extracts columns of genes from supplementary tables. Genes are given as human symbols even where the study used another organism, and not in the table's order.

Column: v1.xml-Table_1-CH_candidate_gene
Genes (6): ASXL1, DNMT3A, JAK2, PPM1D, TET2, TP53
